Paper: PMC13693078
Source: Rummagene, which extracts columns of genes from supplementary tables. Genes are given as human symbols even where the study used another organism, and not in the table's order.

Column: v1.xml-Table_1-Phase; v1.xml-Table_2-Phase
Genes (5): ATP5PF, F2, F3, F5, F7
